Paper: PMC11394871
Source: Rummagene, which extracts columns of genes from supplementary tables. Genes are given as human symbols even where the study used another organism, and not in the table's order.

Column: ijms-25-09285.nxml-Table_1-Up-Regulation
Genes (6): LAMP3, DUSP15, ATP6V0D2, SLC30A2, KLHDC7B, NGFR

Column: ijms-25-09285.nxml-Table_5-Upstream_Regulator
Genes (7): NUPR1, PCLAF, FOXM1, AREG, CDKN1A, IL6, ATF4
